Paper: PMC10908785
Gene lists read by software from the paper's tables and supplementary files (Rummagene). Names were converted to human gene symbols, whatever the organism studied; row order is not kept.

Column: 41540_2024_349_MOESM2_ESM.xlsx-Sheet_1-Unnamed_64
Genes (157): SMO CDK9 CDK2 JAK2 NAGK KDM4D TNKS2 PPARG RET THTPA VRK1 NAMPT GSK3B EHD2 RORC FGFR1 SRPK1 CBR1 RIOX1 HCK BRPF1 MIF GMPR BRAF PLK2 MMP12 CDC42BPB BRD2 ABL1 PIM1 FGF1 HPRT1 ATP7A PGK1 EGFR ASMT TLR8 FABP4 THRB PBRM1 MALT1 NQO1 CDC7 TNKS STING1 AURKA RARB PHF8 HSPA5 GRIA2 BAZ2B FTO MET NQO2 FKBP5 RNF31 LPAR1 PDE4D CASP6 ACY3 CYP21A2 STK24 PIN1 PDK2 TYK2 CASP3 HCN4 CDK5 PIN4 KIF11 TP53 RARG MMP1 BACE1 ADH5 FABP5 ABCD2 ACBD7 ACE PDPK1 PTGDS MST1R HPGDS HCN2 PTK2 IGF1R CHIA MIEF1 CDK6 PARP3 PRG4 MMP20 MMP8 BRD4 CHEK1 NEK2 LYN NOS2 HCN1 ACMSD PDE3B PPARD PMS2 MMP13 FGFR2 KIF1A ALDH2 FNTB PDE4B PYGL KEAP1 GSTP1 PPARA MAPK1 TTK PDE9A KDM4A CASP7 RIOK1 CSF1R CHEK2 VHL KDM4B ERN1 KDM6B GNE PIMREG PTGR3 ROCK1 LCK GMPR2 GRK6 PDE2A FKBP4 TNNC1 MCL1 DAPK1 TRAPPC14 LCN2 NR1H2 SRC ENPP2 PDXK SHBG PI4KB ESR2 FHIT PNMT ILF2 DCK EGLN1 CXCR4 TREX1 ACVR1 DVL1 KAT2B MMP3
